Gene lists read by software from the paper's tables and supplementary files (Rummagene). Names were converted to human gene symbols, whatever the organism studied; row order is not kept.

Genes (986): AAK1 ABCB4 ABI3 ABLIM1 ACADM ACADVL ACTB ACTG1 ADAM19 ADAM28 ADARB1 ADGRE5 ADISSP ADK AFF3 AGO4 AGPAT5 AGTRAP AHNAK AHR AIDA AIF1 AK9 AKAP17A ALDH2 ANAPC16 ANKRD13D ANXA1 ANXA2 ANXA5 AOAH AP2S1 APOBEC3C APOL6 APPBP2 APPL1 AQP3 ARF3 ARHGAP17 ARHGAP24 ARHGAP26 ARHGAP30 ARHGDIA ARL11 ARL4C ARL6IP5 ARPC1B ARPC2 ARRB1 ARRB2 ASGR1 ATF7IP ATOX1 ATP10D ATP1A1 ATP1B3 ATP2A3 ATP2B4 ATP5F1B ATP5F1E ATP5MG ATP5MK ATP6AP2 ATP6V0A1 ATP6V0D1 ATP6V1G1 AURKAIP1 AUTS2 B2M BACH2 BANK1 BASP1 BCAS4 BCL11A BCL11B BCL2 BCL7A BDH2 BEND5 BID BIN1 BIN2 BIRC3 BLK BLNK BLOC1S2 BLVRA BLVRB BOD1L1 BRI3 BTG1 BTK BTLA BTN2A2 C12orf42 C3AR1 C5AR1 C5orf63 C9orf72 CALHM6 CALM1 CALM3 CAMK2D CAP1 CAPN2 CAPNS1 CAPZB CARD11 CARD16 CARD19 CARMIL1 CASP1 CASP8 CAST CCDC106 CCDC191 CCDC32 CCDC88A CCL28 CCL5 CCR6 CCR7 CCT3 CD14 CD180 CD19 CD2 CD200 CD22 CD24 CD247 CD27 CD300A CD300E CD302 CD33 CD36 CD37 CD38 CD3D CD3E CD3G CD4 CD40 CD48 CD52 CD55 CD58 CD63 CD68 CD7 CD72 CD74 CD79A CD79B CD81 CD83 CD84 CD93 CD96 CD99 CDA CDC42 CDC42EP3 CDCA7L CDK14 CEBPA CEBPB CEBPD CEPT1 CFD CFL1 CFP CHCHD10 CHD7 CHI3L2 CHMP2A CHP1 CHPT1 CIITA CKLF CKS1B CLDND1 CLEC12A CLEC2D CLEC7A CLIC4 CLMB CLTA CNR2 COBLL1 COL19A1 COL9A3 COPRS COPS9 CORO1B COTL1 COX5B COX6B1 COX8A COXFA4 CPNE5 CPPED1 CPQ CPVL CR2 CREG1 CRIP1 CSDE1 CSF1R CSF3R CSNK1G3 CSRP1 CST3 CST7 CSTA CSTB CTBP2 CTDSP1 CTSA CTSB CTSC CTSD CTSW CUTA CX3CR1 CXCL16 CXCR4 CXCR5 CXXC5 CYB561A3 CYB5A CYRIA CYRIB DAZAP2 DEK DENND10 DGKD DGKZ DHRS7 DHTKD1 DLGAP4 DMXL2 DOCK5 DOK2 DPYD DPYSL2 DRAM2 DSTN DUSP23 DUSP6 DYNC1H1 DYNLL1 DYNLT1 DZIP3 E2F5 EAF2 EBF1 EBPL EDEM3 EFHD2 EFNA4 EID1 EIF1 EIF2AK3 EIF3A EIF4A1 EIF4E3 EIF4EBP2 EIF4G2 ELOA ELOB EMILIN2 EMP3 ENO1 EPM2A ERN1 ERP29 ERP44 ETHE1 ETS2 EZR FAABTP FADS3 FAM149B1 FAM174C FAM177B FAM3C FAM50A FAM53B FAM76B FAR1 FAU FBXL5 FBXO4 FCER1G FCER2 FCGR2A FCGR2B FCGR3A FCGRT FCHSD1 FCHSD2 FCMR FCN1 FCRL1 FCRL2 FCRL3 FCRL5 FCRLA FERMT3 FGD2 FGL2 FGR FKBP5 FLNA FLT3LG FOS FOXK1 FOXO1 FOXP1 FPR1 FTH1 FTL FUT8 FYB1 FYN GABARAP GANC GAPDH GAPT GCNT1 GGA2 GIMAP1 GIMAP4 GIMAP5 GIMAP6 GIMAP7 GIMAP8 GLIPR2 GLRX GLUL GMFG GNAI2 GNAQ GNB2 GNG5 GNG7 GNS GPHRB GPM6A GPRIN3 GPX4 GRK5 GRN GSAP GSTK1 GSTO1 GSTP1 GUCD1 GZMA GZMK GZMM H1-2 H2AC11 H2AZ1 H2AZ2 H2BC18 H4C3 HAUS5 HCST HDAC9 HERC4 HHEX HIGD2A HIP1R HLA-A HLA-B HLA-C HLA-DMA HLA-DMB HLA-DOA HLA-DOB HLA-DPA1 HLA-DPB1 HLA-DQA1 HLA-DQA2 HLA-DQB1 HLA-DRA HLA-DRB1 HLA-DRB5 HMCES HMGB2 HMGN1 HMGN3 HMOX1 HNRNPDL HPS4 HSPA1A HSPA4 HSPA5 HSPA8 HVCN1 HYCC1 HYLS1 ID2 ID3 IER3 IER5L IFI27L2 IFITM1 IFITM3 IFNAR1 IFT57 IGSF6 IKZF3 IL10RA IL17RA IL32 IL4R IL6R IL7R INPP4B IQGAP2 IRAK3 IRF8 IRS2 ISG20 ITGAL ITGAX ITGB1 ITGB2 ITM2A ITM2B ITPR1 JAML JOSD2 JPT1 JUND KCNG1 KCTD12 KHDRBS2 KIAA0040 KLF13 KLF2 KLF6 KMO L3MBTL4 LAPTM5 LARGE1 LAT LAT2 LBH LCK LCP1 LCP2 LDHA LDHB LEPROTL1 LGALS1 LGALS2 LGALS3 LILRA1 LILRA2 LILRA5 LILRB2 LILRB3 LIMD2 LIME1 LIMS1 LIMS2 LMO2 LPAR5 LPCAT2 LPIN2 LRP1 LRRC25 LRRC40 LSM10 LSM4 LSM7 LSP1 LST1 LTB LY86 LY96 LYAR LYL1 LYRM1 LYZ M6PR MAD2L1 MAF MAFB MAP4K2 MAP4K4 MAPK13 MAPKAPK3 MARCKSL1 MBD4 MED26 MEF2C MEGF6 MEGF9 METRNL METTL21A MGAT1 MGAT4A MICAL3 MICOS10 MIDN MINDY3 MIOS MNDA MOB2 MOB3B MOB3C MORF4L1 MPC1 MPI MRPL11 MRPS15 MRPS5 MS4A1 MS4A6A MS4A7 MSRB1 MSRB2 MT-ATP6 MT-CO2 MT-CO3 MT-CYB MT-ND3 MT-ND4 MT2A MTM1 MTSS1 MXD1 MYL12A MYL12B MYL6 MYL6B MYO1E MYO1F MZB1 NAA38 NAAA NABP1 NAGA NAMPT NAPRT NCAPD2 NCF1 NCF2 NCOA3 NCOA4 NCOR2 NCR3 NDUFA1 NDUFA11 NDUFA13 NDUFB10 NDUFS5 NDUFV3 NEIL1 NEK8 NFX1 NGLY1 NIBAN3 NICOL1 NINJ1 NOP53 NPRL3 NPTN NRGN NSD3 NT5C3A NUCB2 ODC1 OPN3 ORAI2 OSBPL10 OSCAR OTULINL P2RX5 P2RY10 P2RY13 P2RY14 P4HB PAK1 PALM2AKAP2 PANK2 PAOX PARP1 PARP15 PAWR PAX5 PAXX PCDH9 PDCD4 PDLIM1 PEBP1 PECAM1 PFN1 PGD PHACTR1 PHACTR2 PHB2 PICALM PIGH PIGK PIK3C2B PIK3R1 PILRA PIM1 PIP5K1B PKIA PKIG PKM PLAAT4 PLAC8 PLAUR PLBD1 PLCB2 PLCG2 PLEKHA2 PLEKHF2 PLEKHG1 PLPP5 PLXDC2 PLXNB2 PNOC POLD4 POLM POLR1B POLR1D POU2AF1 POU2F1 PPIB PPM1K PPP1R14A PPP3CA PPT1 PRAM1 PRDX2 PRELID1 PRKAR1A PRKCB PRKCE PRKD2 PRMT5 PRNP PSAP PSMA5 PSMB6 PSME1 PSME4 PTAFR PTGER2 PTGES3 PTK2 PTP4A2 PTPN6 PTPRC PTPRE PTPRK PYCARD PYHIN1 QRSL1 R3HDM2 RAB10 RAB27A RAB30 RAB31 RAB32 RAB5IF RABEP1 RABEP2 RAC2 RACK1 RALBP1 RALGPS2 RASA2 RASGRP2 RASGRP3 RASSF4 RB1 RBPJ RCBTB2 RCSD1 REL RERE RETREG3 REX1BD RFLNB RFX5 RGCC RGS10 RGS18 RGS2 RHBDD1 RILPL2 RINL RNASE6 RNF130 RNF146 RNF149 RNF166 RNF213 RNF26 RORA RP9 RPAP1 RPAP2 RPL10A RPL11 RPL12 RPL13 RPL15 RPL18 RPL18A RPL19 RPL21 RPL22 RPL22L1 RPL23A RPL27 RPL29 RPL31 RPL32 RPL34 RPL35 RPL36AL RPL37 RPL37A RPL39 RPL41 RPL7A RPL8 RPL9 RPLP2 RPS11 RPS15 RPS16 RPS18 RPS19 RPS2 RPS21 RPS23 RPS25 RPS26 RPS27 RPS29 RPS3A RPS4Y1 RPS5 RPS6 RPS7 RPS8 RPS9 RPSA RTN3 RTN4 RUBCNL RXRA S100A10 S100A11 S100A12 S100A4 S100A6 SAMD3 SAMHD1 SAMSN1 SAV1 SCAMP2 SCAND1 SCN3A SDAD1 SDCBP SEC61G SEC62 SEL1L3 SELENOH SELL SELPLG SEPTIN7 SERINC3 SERPINA1 SERPINB1 SERPINI1 SESN1 SETD6 SFMBT1 SGK1 SH2B2 SH3BGRL3 SH3BP1 SH3BP5 SIPA1 SIRPB1 SLAMF6 SLC11A1 SLC15A2 SLC16A3 SLC25A4 SLC25A46 SLC2A11 SLC2A3 SLC50A1 SLC7A7 SLC8A1 SLC9A7 SLCO3A1 SLFN5 SMAP2 SMC6 SMCO4 SMIM14 SMPD2 SNX2 SNX22 SNX29 SNX3 SNX8 SOD1 SOWAHD SP100 SP110 SP140 SPCS3 SPIB SPN SPPL2B SRGN SRSF5 SSBP2 ST6GAL1 STAG3 STAP1 STAT1 STAT3 STING1 STK17A STRBP STX11 STX7 STXBP2 SWAP70 SYNE2 SYPL1 SYT17 TACC3 TAF1D TALDO1 TAPT1 TBC1D10C TBXAS1 TC2N TCF3 TCF4 TCF7 TCIRG1 TCL1A TCTN1 TESC TET2 TFEB TGFBI THAP5 THEMIS2 TIFA TIMP1 TIMP2 TKT TLE1 TLE5 TLR10 TLR2 TMBIM6 TMEM107 TMEM154 TMEM156 TMEM176B TMEM208 TMEM243 TMEM263 TMLHE TMSB4X TNFAIP2 TNFAIP8 TNFRSF13C TNFRSF17 TNFRSF1A TNFRSF1B TNFSF13B TPD52 TPI1 TPM3 TPT1 TRA2A TRAF4 TRAF5 TRAPPC4 TRAT1 TREML2 TRIB2 TRIM23 TRMT61B TRPT1 TSPAN13 TSPAN14 TSPAN3 TSPAN33 TSPO TSTD1 TTC39C TTC9 TTN TUBB6 TXN TYMP TYROBP UBB UBE2E2 UBIAD1 UBL5 UGCG UNKL UPF2 UPP1 UQCR10 UQCR11 UQCRC2 USF3 USP10 USP11 USP12 USP28 USP6NL USP8 UVRAG VAMP5 VAMP8 VASP VAV3 VCAN VCPKMT VEGFB VIM VKORC1 VMA21 VMP1 VPREB3 VPS29 VSIR WASHC4 WDFY4 WDR11 WDR54 WRN XBP1 YBX3 YWHAB YY1 ZBED5 ZBTB18 ZBTB44 ZCCHC7 ZCWPW1 ZDHHC17 ZDHHC7 ZFAND5 ZFP36L1 ZFP36L2 ZNF217 ZNF224 ZNF318 ZNF385A ZNF441 ZNF444 ZNF66 ZNF677 ZNF75A ZNF860 ZNF880 ZYX
Column: pnas.2221007120.sd06.xlsx-naïve_B_cells-Unnamed_0
Caption: Dataset S06 (XLSX)  Click here for additional data file

Genes (1619): AAK1 ABCE1 ABHD2 ABHD5 ABI3 ABLIM1 ABR ABTB1 ACAA1 ACAP1 ACAP2 ACOT9 ACSL1 ACSL4 ACTB ACTG1 ACTN1 ACTN4 ACTR1A ACTR2 ACTR3 ADA2 ADAM15 ADAM17 ADAM8 ADAP1 ADAP2 ADCY7 ADGRE2 ADGRE5 ADI1 ADISSP AFTPH AGO4 AGPAT2 AGTPBP1 AGTRAP AHCYL1 AHNAK AHR AKAP13 AKR1A1 ALDH2 ALDH3B1 ALDOA ALOX5 ALOX5AP AMPD2 ANP32B ANPEP ANTXR2 ANXA1 ANXA2 ANXA2R ANXA4 ANXA5 AOAH AP1M1 AP1S2 AP2A1 AP2M1 AP2S1 APAF1 APBA2 APEX1 APLP2 APMAP APOBEC3A APOBEC3G APOBR APOL2 APP ARAP1 ARAP2 ARF1 ARF3 ARF5 ARHGAP18 ARHGAP21 ARHGAP24 ARHGAP26 ARHGAP27 ARHGAP45 ARHGDIA ARHGEF1 ARHGEF10 ARID3A ARID4A ARID5B ARL6IP4 ARL6IP5 ARL8A ARMH1 ARPC1B ARPC2 ARPC3 ARPC4 ARPC5 ARPC5L ARRB1 ARRB2 ARRDC1 ASAH1 ASAP1 ASCL2 ASGR1 ATG16L2 ATG3 ATG7 ATM ATOSB ATOX1 ATP11A ATP1B3 ATP2B1 ATP2B4 ATP5F1C ATP5F1D ATP5F1E ATP5MC2 ATP5MF ATP5MJ ATP5MK ATP6AP2 ATP6V0A1 ATP6V0B ATP6V0C ATP6V0D1 ATP6V0E1 ATP6V1A ATP6V1B2 ATP6V1D ATP6V1F AURKAIP1 B2M BACC1 BACH1 BACH2 BAG1 BASP1 BAX BAZ1A BAZ2B BCAP29 BCAP31 BCAS4 BCKDK BCL11B BCL2 BCL6 BCL9L BEX2 BEX3 BID BLOC1S1 BLVRA BLVRB BMP2K BNIP2 BNIP3L BRD2 BRI3 BRK1 BROX BST1 BST2 BTF3 BTG1 BTG2 BTK C12orf57 C19orf38 C1QBP C1orf162 C20orf204 C3AR1 C5AR1 C9orf72 CACUL1 CALHM2 CALHM6 CALM1 CALM2 CALML4 CAMK1 CAMK4 CANX CAP1 CAPG CAPN1 CAPN2 CAPNS1 CAPZA1 CAPZA2 CAPZB CARD16 CARHSP1 CASP1 CASP4 CAST CAT CBX5 CCDC107 CCDC50 CCDC88A CCL5 CCNDBP1 CCPG1 CCR1 CCR2 CCR7 CCT3 CD14 CD163 CD1D CD248 CD27 CD300A CD300E CD300LF CD302 CD33 CD36 CD37 CD3D CD3E CD3G CD4 CD40LG CD44 CD46 CD53 CD55 CD58 CD63 CD68 CD7 CD74 CD79B CD81 CD86 CD8A CD8B CD93 CD96 CD99 CDA CDC42 CDC42EP3 CDC42SE2 CDK2AP1 CDK5RAP2 CDV3 CEBPA CEBPB CEBPD CERS2 CERT1 CFAP36 CFD CFL1 CFLAR CFP CGAS CHCHD2 CHMP2A CHMP4B CHP1 CHPT1 CHST15 CIAO2A CIAO2B CIAPIN1 CIB1 CIITA CIMAP1B CISD3 CITED2 CITED4 CKLF CLCN7 CLEC11A CLEC12A CLEC2D CLEC4A CLEC4E CLEC7A CLIC1 CLINT1 CLTA CLTC CMIP CMTM3 CMTM6 CNPY3 COMMD3 COMMD5 COMMD7 COMMD9 COMT COPE CORO1A CORO1B CORO1C COTL1 COX17 COX5A COX5B COX6A1 COX6B1 COX7C COX8A COXFA4 CPEB4 CPPED1 CPSF2 CPVL CR1 CREB5 CREG1 CRIP1 CRTAM CRTAP CSF1R CSF2RA CSF2RB CSF3R CSGALNACT2 CSK CSNK2B CSRP1 CST3 CST7 CSTA CSTB CTBP2 CTDSP1 CTNNA1 CTSB CTSC CTSD CTSH CTSL CTSS CTSZ CUX1 CX3CR1 CXCL16 CXCR4 CYB561D2 CYB5R3 CYB5R4 CYBA CYBB CYFIP1 CYFIP2 CYP1B1 CYP27A1 CYRIA CYRIB CYSLTR1 CYSTM1 DAPP1 DBI DBNL DCP2 DDAH2 DDIT4 DDX5 DEF8 DEK DENND10 DENND2D DENND3 DGKA DHRS7 DHX8 DIAPH1 DIAPH2 DICER1 DMXL2 DNAJA3 DNAJB12 DNAJB6 DNAJC1 DNAJC13 DNAJC3 DNMT3A DNTTIP2 DOCK2 DOCK5 DOK2 DOK3 DPYD DPYSL2 DRAP1 DSE DSEL DST DSTN DTD1 DUSP1 DUSP6 DYNC1I2 DYNC1LI1 DYNLL1 DYNLT1 EAF2 EEF1A1 EEF1B2 EEF1G EEIG1 EFHD2 EHBP1L1 EID1 EIF1 EIF1AY EIF2AK4 EIF2D EIF2S3 EIF3A EIF3E EIF3L EIF4A1 EIF4A2 EIF4E2 EIF4EBP1 ELOB ELOVL1 ELOVL5 EMB EMILIN2 EMP3 ENO1 ENTPD1 ENY2 EPB41 EPB41L3 ERICH1 ERN1 ERP44 ETS1 ETS2 ETV6 EVA1B EVI2A EVI2B EVI5 EVL F13A1 FAM107B FAM117B FAM50A FAM89B FAR1 FAS FBL FBLN5 FBXL5 FBXO32 FBXW5 FCER1G FCGR1A FCGR2A FCGR3A FCGRT FCMR FCN1 FDFT1 FERMT3 FES FEZ2 FGD2 FGD4 FGL2 FGR FHIP2A FHIT FIS1 FKBP15 FKBP1A FKBP5 FKBP8 FLNA FLNB FLOT2 FLT3LG FMNL1 FNDC3A FOS FOSL2 FOXJ3 FOXN2 FOXP1 FPR1 FRAT1 FRAT2 FRMD4B FRY FTH1 FTL FUCA2 FUOM FUS FXN FXYD5 GAA GABARAP GABARAPL2 GADD45B GALK1 GALNT1 GAPDH GAPT GARRE1 GAS7 GASK1B GCA GCH1 GDI1 GDI2 GGA3 GGNBP2 GIMAP5 GIMAP7 GIT2 GLB1 GLG1 GLIPR1 GLIPR2 GLRX GLUL GLYR1 GMFG GNAI2 GNAI3 GNAQ GNB1 GNB2 GNB4 GNG10 GNG5 GNS GOLGB1 GOLM2 GPAA1 GPBAR1 GPCPD1 GPR108 GPR65 GPRIN3 GPX4 GRAP2 GRB2 GRINA GRK2 GRK3 GRN GSAP GSN GSR GSTK1 GSTO1 GSTP1 GYG1 GYPC GZMA GZMK GZMM H1-4 H2AJ H2AZ1 H3-3A H3-3B H4C3 HACD4 HADHA HCK HCLS1 HCST HDAC9 HDGF HDLBP HEBP1 HEBP2 HERPUD1 HEXB HHEX HIF1A HIPK3 HK3 HLA-B HLA-C HLA-DMA HLA-DMB HLA-DPA1 HLA-DPB1 HLA-DQA1 HLA-DQA2 HLA-DQB1 HLA-DRA HLA-DRB1 HLA-DRB5 HLA-E HM13 HMGB2 HMGN2 HMOX1 HMOX2 HNMT HNRNPA1 HNRNPA1L3 HNRNPA3 HOMER3 HOOK3 HOPX HRH2 HSBP1 HSBP1L1 HSD17B11 HSP90AB1 HSP90B1 HSPA1A HSPA5 HSPA6 ICA1L IER3 IER5 IER5L IFI16 IFI27L2 IFI30 IFI44 IFI44L IFIT2 IFNGR1 IFNGR2 IFT38 IGF2R IGFLR1 IGSF6 IKZF1 IKZF3 IL10RA IL10RB IL13RA1 IL17RA IL18 IL6ST IL7R ILK IMPA2 IMPDH1 IMPDH2 INSIG1 IPCEF1 IQGAP1 IQGAP2 IQSEC1 IRAK3 IRF1 IRF2 IRF5 IRF8 IRS2 ISG20 ITCH ITGA6 ITGAM ITGAX ITGB1 ITGB2 ITK ITM2B ITPRID2 ITPRIPL2 ITSN2 JAK2 JAK3 JAML JAZF1 JDP2 JOSD2 JPT1 JUNB JUND KCNAB2 KCNE3 KCNK6 KCTD12 KDELR1 KDELR2 KDM1B KIAA0513 KIAA0930 KIF22 KIF5B KLF10 KLF4 KLF6 KLHL18 KLRB1 KLRC4 KLRG1 KLRK1 KMT2C KMT5B KTN1 KYNU LACTB LAIR2 LAMP1 LAMP2 LAMTOR1 LAMTOR2 LAMTOR4 LAP3 LAPTM4A LAPTM5 LAT LAT2 LBH LCK LCP1 LDHA LDHB LDLRAP1 LEF1 LEPROTL1 LFNG LGALS1 LGALS2 LGALS3 LGALS8 LGALS9 LILRA1 LILRA2 LILRA5 LILRB1 LILRB2 LILRB3 LIMS1 LINS1 LIPA LMO2 LMO4 LPAR6 LPCAT2 LPGAT1 LPP LRP1 LRP10 LRPAP1 LRRC25 LRRC75A LRRFIP1 LRRFIP2 LRRK2 LRRN3 LSM5 LSP1 LST1 LTA4H LTB LTB4R LTBP3 LTBR LY86 LY9 LY96 LYAR LYL1 LYN LYST LYZ M6PR MACROH2A1 MAF MAFB MAL MAML2 MAN1A1 MAN2B1 MANBA MAP1LC3B MAP2K3 MAP3K1 MAP3K20 MAP3K5 MAP3K8 MAPK1 MARCKS MBD2 MBOAT1 MBOAT7 MBP MCOLN1 MCTP1 MDFIC MDM4 MED13L MED29 MEF2A MEF2C MEFV MEGF9 METRNL METTL9 MFSD1 MGAT1 MGAT4A MGST1 MGST2 MGST3 MICAL1 MICAL2 MIDN MIEN1 MIS18BP1 MKNK2 MKRN1 MLEC MLKL MLLT3 MLLT6 MLXIP MMP28 MNDA MOB1A MORF4L1 MPC1 MPEG1 MPG MPP1 MPST MRPL41 MS4A6A MS4A7 MSN MSRA MSRB1 MSRB2 MT-ATP6 MT-CO2 MT-CO3 MT-CYB MT-ND1 MT-ND2 MT-ND3 MT-ND4 MT1F MT1X MTPN MTR MTSS1 MXD1 MXD4 MYBL1 MYC MYD88 MYDGF MYL12B MYL6 MYO1F MYO1G MYO5A MYOF NAA16 NAA50 NAAA NABP1 NACC2 NADK NAGA NAGK NAIP NAMPT NANS NAPA NAPRT NBEAL2 NBPF14 NCF1 NCF2 NCF4 NCK2 NCKAP1L NCOA4 NCOA7 NDFIP1 NDUFA1 NDUFA13 NDUFA6 NDUFAB1 NDUFB10 NDUFB2 NDUFB7 NDUFC2 NDUFS7 NELL2 NFAM1 NFE2 NFKB1 NHSL2 NIBAN1 NICOL1 NINJ1 NIPAL3 NIPSNAP2 NKG7 NLRC5 NLRP3 NME3 NMI NOG NOP10 NOP53 NOP56 NOSIP NOTCH2 NPC2 NPL NPM1 NR3C1 NRBF2 NRDC NRG1 NRGN NRROS NSA2 NSFL1C NT5E NUCB2 NUDT16 NUMA1 NUMB NUP214 OAS1 OAZ1 OGFRL1 OPTN OS9 OSBPL11 OSCAR OSTF1 OXNAD1 P2RY13 P4HA1 P4HB PAK1 PAK2 PARP14 PARVB PARVG PASK PATJ PCED1B PCMT1 PCSK5 PDE3B PDE7A PDIA3 PDIA6 PDK1 PDK4 PDLIM2 PDLIM5 PDXK PEA15 PELI1 PET100 PFKL PFN1 PGAM1 PGD PGGHG PGK1 PGLS PGP PHACTR2 PHC2 PHF21A PHPT1 PICALM PIEZO1 PIK3AP1 PIK3CB PIK3CG PIK3IP1 PILRA PIM1 PIM2 PITPNC1 PKM PKN2 PLAAT3 PLAUR PLBD1 PLCB1 PLCB2 PLCG2 PLEC PLEK PLEKHA1 PLEKHO1 PLEKHO2 PLIN3 PLP2 PLSCR1 PLXDC2 PLXNB2 PLXNC1 PLXND1 PNPLA6 PNPLA8 PNRC2 POLD4 POLK POLR2E POLR2J3 POLR2L POMP POU2F2 PPA1 PPFIA1 PPHLN1 PPIB PPM1F PPP1CA PPP1R12A PPP1R15A PPP1R9B PPP2R3C PPP2R5A PPP3CA PPP4C PPP6R2 PPT1 PRAG1 PRAM1 PRDM1 PRDX1 PRDX5 PRDX6 PRELID1 PREX1 PRKACA PRKACB PRKAG2 PRKAR1A PRKCA PRKCB PRKCD PRMT2 PRNP PRR14L PSAP PSEN1 PSIP1 PSMA2 PSMA4 PSMA6 PSMA7 PSMB2 PSMB3 PSMB6 PSMB8 PSMB9 PSMC3 PSMD8 PSME2 PSTPIP1 PSTPIP2 PTAFR PTBP3 PTCD3 PTGES3 PTMS PTP4A2 PTPN12 PTPN18 PTPN4 PTPN6 PTPRC PTPRE PTPRJ PTTG1IP PYCARD PYCR2 PYGL PYHIN1 QKI QPCT RAB10 RAB11FIP1 RAB27A RAB31 RAB32 RAB3D RAB5IF RAB7A RAB8A RAB8B RABGAP1L RAC1 RACK1 RALB RAP1GAP2 RAPGEF6 RASGRP1 RASSF1 RASSF2 RASSF4 RB1 RBCK1 RBL2 RBM47 RBP7 RBPJ RBX1 RCAN3 RCBTB2 RCOR1 RCSD1 REEP4 REEP5 REL RELT RER1 RETREG1 RGS10 RGS18 RGS19 RGS2 RHOA RHOB RHOC RHOG RHOH RHOQ RIC3 RILPL2 RIN2 RIOK3 RIPOR2 RNASE6 RNASEK RNASET2 RNF13 RNF130 RNF141 RNF144B RNF145 RNF149 RNF157 RNF181 RNF19A RNF7 RNH1 RNPEP ROCK1 ROGDI RPL10 RPL10A RPL11 RPL12 RPL13 RPL13A RPL14 RPL15 RPL17 RPL18 RPL18A RPL19 RPL21 RPL22 RPL23 RPL23A RPL24 RPL26 RPL27 RPL27A RPL28 RPL29 RPL3 RPL30 RPL31 RPL32 RPL34 RPL35 RPL35A RPL36 RPL36A RPL37 RPL37A RPL38 RPL39 RPL4 RPL41 RPL5 RPL6 RPL7 RPL7A RPL9 RPLP0 RPLP1 RPLP2 RPN1 RPN2 RPS10 RPS11 RPS12 RPS13 RPS14 RPS15 RPS15A RPS16 RPS17 RPS18 RPS19 RPS2 RPS20 RPS21 RPS23 RPS25 RPS26 RPS27 RPS27A RPS28 RPS29 RPS3 RPS3A RPS4X RPS4Y1 RPS5 RPS6 RPS6KA1 RPS6KA4 RPS6KB2 RPS7 RPS8 RPS9 RPSA RRAS RRBP1 RRP15 RTN3 RTN4 RUNX2 RUNX3 RWDD3 RXRA RYBP S100A10 S100A11 S100A12 S100A4 S100A6 S100A8 S100A9 S100B SAE1 SAMSN1 SAP30 SARAF SARNP SAT1 SAT2 SATB1 SCAMP2 SCAND1 SCARB2 SCIMP SCML4 SCNM1 SCO2 SCPEP1 SDCBP SEC11A SEC14L1 SEC61B SEC61G SECTM1 SEL1L SELENOS SELL SEM1 SEMA4A SEMA4D SEPTIN6 SERF2 SERINC5 SERP1 SERPINA1 SERPINB1 SERPINB6 SESTD1 SF1 SFT2D1 SGK1 SH2B3 SH3BGRL SH3BGRL3 SH3BP2 SH3BP5 SH3GLB1 SH3KBP1 SH3YL1 SHKBP1 SHOC2 SHTN1 SIGLEC10 SIRPA SIRPB1 SKAP2 SKIL SLA SLBP SLC11A1 SLC12A9 SLC15A3 SLC16A10 SLC16A3 SLC24A4 SLC25A11 SLC25A24 SLC27A3 SLC2A6 SLC31A2 SLC36A4 SLC38A1 SLC38A10 SLC38A2 SLC40A1 SLC43A2 SLC44A1 SLC4A7 SLC66A3 SLC6A6 SLC7A6 SLC7A7 SLC8A1 SLC9A9 SLCO3A1 SLFN11 SLFN5 SMAD5 SMARCA2 SMCHD1 SMCO4 SMNDC1 SMS SNAP23 SNAP29 SNRK SNRPN SNX10 SNX18 SNX2 SNX27 SNX3 SOD2 SORT1 SOX4 SP3 SP4 SPCS2 SPCS3 SPECC1 SPG21 SPG7 SPI1 SPOCK2 SPOPL SPPL2A SPTBN1 SPTLC2 SPTSSA SQLE SQOR SQSTM1 SRGAP2 SRGAP2C SRGN SRI SRRM2 SRSF5 SRSF9 SSBP4 SSR3 ST3GAL1 ST8SIA4 STAB1 STAT2 STMP1 STOM STX10 STX11 STX12 STX5 STX7 STXBP2 STXBP3 SULF2 SUMO2 SUMO3 SUPT3H SUPT4H1 SVBP SWAP70 SYK SYNGR2 SYNJ2 TAF10 TAGLN2 TALDO1 TANK TAX1BP1 TBC1D9 TBCB TBK1 TBXAS1 TC2N TCEA3 TCERG1 TCF3 TCF4 TCF7 TCF7L2 TCIRG1 TENT5A TESC TESPA1 TET2 TFEC TGFB1 TGFBI TGFBR2 THEM4 THEMIS THEMIS2 TIMM17B TIMM8B TIMP1 TIMP2 TIPE2 TK2 TKT TLE5 TLN1 TLR1 TLR2 TLR4 TLR8 TM7SF2 TM9SF2 TMBIM4 TMBIM6 TMC6 TMED5 TMEM106B TMEM123 TMEM154 TMEM165 TMEM167A TMEM170B TMEM176A TMEM176B TMEM204 TMEM205 TMEM219 TMEM238 TMEM258 TMEM50A TMEM59 TMIGD2 TMOD3 TMSB10 TMSB4X TMT1A TNF TNFAIP2 TNFRSF1A TNFRSF1B TNFRSF4 TNFSF10 TNFSF12 TNFSF13 TNFSF13B TNRC6B TNRC6C TOB1 TOMM7 TPI1 TPM3 TPM4 TPP1 TPT1 TRABD2A TRADD TRAF3IP3 TRAM1 TRAPPC1 TRAPPC10 TRAPPC5 TREM1 TRIM38 TRIM8 TRIOBP TRIP12 TRMT1 TRPC4AP TRPS1 TSEN34 TSGA10 TSPO TSPYL2 TTC3 TTC7A TTN TTYH3 TUBA1A TUBA1B TUBA1C TUBGCP2 TUT7 TXK TXN TXNDC17 TYMP TYROBP TZMP1 UBA1 UBAC1 UBALD2 UBC UBE2D1 UBE2D2 UBE2F UBE2G2 UBE2J1 UBE2L3 UBE2M UBE2R2 UBL5 UBTF UBXN11 UNC93B1 UQCR10 UQCR11 UQCRB UQCRC1 UQCRFS1 UQCRQ USP11 USP15 UTRN UVRAG UXT VAMP2 VAMP3 VAMP8 VAPA VASP VAV3 VCAN VCL VDAC1 VIM VMP1 VNN2 VOPP1 VPS13C VPS26A VPS29 VPS35 VPS36 VPS4B VSIR VSTM1 WARS1 WAS WASF2 WASHC4 WDR43 WDR83OS YBEY YBX1 YPEL3 YWHAB YWHAE YWHAG YWHAH YWHAZ ZBTB7B ZC3H15 ZC3H8 ZC3HAV1 ZDHHC20 ZDHHC3 ZDHHC7 ZEB2 ZFAND5 ZFHX3 ZFP36 ZFP36L2 ZFYVE16 ZMIZ1 ZMYM4 ZNF101 ZNF106 ZNF143 ZNF385A ZNF467 ZNHIT1 ZNHIT6 ZSCAN18 ZSWIM6 ZYX
Column: pnas.2221007120.sd06.xlsx-naïve_CD8_cells-Unnamed_0
Caption: Dataset S06 (XLSX)  Click here for additional data file

Genes (1071): AAK1 ABCA7 ABCB4 ABHD5 ABRACL ACADM ACADVL ACBD3 ACP5 ACTB ACTG1 ACYP1 ACYP2 ADAM19 ADAM28 ADAMTS6 ADD1 ADD3 ADGRE2 AFF3 AFG3L2 AGTPBP1 AGTRAP AHR AIDA AIF1 AIM2 AKAP11 ALOX5 AMFR AMN ANAPC11 ANAPC16 ANKRD10 ANKRD13A ANTKMT ANXA1 ANXA2 ANXA4 ANXA5 AOAH AP1S2 AP1S3 AP3B1 APEX1 APLP2 APOBEC3F APOBR APOL6 APPL1 AQP3 ARGLU1 ARHGAP17 ARHGAP24 ARHGAP25 ARHGAP26 ARHGEF19 ARID1B ARID3A ARPC3 ARPC5L ARRB1 ARRB2 ASGR1 ASXL1 ATOSA ATP2A3 ATP2B1 ATP6AP2 ATP6V1B2 B4GALT1 BACE2 BANK1 BASP1 BCAS4 BCL11A BCL11B BCL2 BCL7A BHLHE41 BICD1 BID BIN1 BIN2 BIRC3 BLK BLNK BLOC1S2 BLVRA BLVRB BOD1L1 BRD3OS BRI3 BRI3BP BRK1 BST1 BST2 BTG2 BTK C11orf21 C1QBP C3AR1 C5AR1 CALM1 CAMK1 CAMK1D CAMK2D CAMK4 CAP1 CAPG CAPN2 CCDC102A CCDC107 CCDC141 CCDC191 CCDC32 CCDC50 CCND3 CCR6 CCT2 CD14 CD163 CD180 CD19 CD1C CD2 CD22 CD24 CD247 CD300A CD300E CD300LF CD302 CD33 CD36 CD37 CD3D CD3E CD3G CD4 CD40 CD40LG CD46 CD52 CD53 CD63 CD68 CD7 CD70 CD72 CD74 CD79A CD79B CD81 CD82 CD83 CD93 CD96 CD99 CDA CDC40 CDCA7L CDK13 CDK14 CEBPA CEBPB CEBPD CELF2 CEP290 CEPT1 CFD CFL1 CFP CHCHD10 CHD7 CHD9 CHMP7 CIAO2A CIB1 CIITA CITED2 CKLF CLASRP CLEC12A CLEC2B CLEC4E CLEC7A CLIP4 CLMB CLTA CLYBL CMTM3 CNFN CNPPD1 CNR2 COA8 COBLL1 COL9A3 CPD CPED1 CPNE5 CPQ CPVL CREB5 CRIP1 CRTAP CSF1R CSF2RA CSF3R CSGALNACT1 CSK CSNK1G3 CST3 CST7 CSTA CTBP2 CTSA CTSB CTSD CTSH CTSL CTSW CTSZ CX3CR1 CXCR5 CXXC5 CYB561A3 CYB5A CYB5R3 CYBC1 CYCS CYFIP2 CYP1B1 CYP27A1 CYSLTR1 DAAM1 DAPP1 DBNL DCK DCTPP1 DDAH2 DDB2 DDX5 DENND10 DENND2D DENND4A DENND5B DERL3 DGKZ DHRS7 DMAC1 DMAC2L DMXL1 DMXL2 DNAJC1 DNAJC10 DNAJC15 DNAJC3 DOCK5 DOK2 DOP1B DPF2 DPYD DPYSL2 DRAM2 DSTN DUS2 DUSP6 DYNC2I2 DYNLT1 E2F5 EAF2 EBF1 EBI3 ECI1 EEF1B2 EEF1G EEF2 EFHC1 EFHD2 EID1 EIF1 EIF4A2 EIF4A3 EIF4E3 ELOB ELOVL5 EML6 EMP3 ENO1 EPB41L3 EPHB6 EPSTI1 ERP29 ETS2 EVI2A EZR F13A1 FAABTP FABP5 FADS3 FAM107B FAM110A FAM117B FAM177B FAM3C FARP2 FAU FBP1 FCER1G FCER2 FCGR1A FCGR2B FCGR3A FCGRT FCHSD2 FCMR FCN1 FCRL1 FCRL2 FCRL3 FCRL5 FCRLA FEZ2 FGD2 FGL2 FHL3 FLT3LG FOXP1 FPR1 FRMD4B FTH1 FTL FUT8 FXYD1 FXYD5 FYB1 FYN GABARAP GABARAPL2 GAPDH GAPT GASK1B GBP1 GEN1 GGA2 GIMAP1 GIMAP2 GIMAP4 GIMAP5 GIMAP6 GIMAP7 GIMAP8 GINM1 GLIPR2 GLUL GMFG GNAQ GNB5 GNG10 GNG11 GNG2 GNG7 GNS GPATCH11 GPM6A GPR155 GPR18 GPR34 GPRIN3 GRAP GRB2 GSAP GSTK1 GSTO1 GTF2F2 GUCD1 GUK1 GZMA GZMK GZMM H1-10 H1-2 H4C3 HACD4 HAGHL HCST HDAC9 HEBP2 HERPUD1 HERPUD2 HHEX HINT1 HIP1R HK3 HLA-DMA HLA-DMB HLA-DOA HLA-DOB HLA-DPA1 HLA-DPB1 HLA-DQA1 HLA-DQA2 HLA-DQB1 HLA-DRA HLA-DRB1 HLA-DRB5 HLTF HMGA1 HMGN1 HNMT HPS5 HRH2 HSD17B11 HSH2D HSPA1A HSPA4 HSPBAP1 HVCN1 IAH1 ID2 ID3 IER3 IER5L IFI16 IFITM1 IFITM3 IFNGR2 IFT57 IGFLR1 IGSF6 IK IKZF3 IL13RA1 IL17RA IL2RA IL32 IL6R IL6ST IL7 IL7R IMPDH1 INKA1 INPP4B INPP5D INSIG2 IPCEF1 IQGAP2 IRAG2 IRAK3 IRF5 IRF8 ISCU ISG20 ITGAE ITGAL ITGB2 ITGB3BP ITGB7 ITK ITM2A ITM2B ITM2C ITSN2 JAML JCHAIN JMJD1C JUN JUND KCNE3 KCNK6 KCNN4 KCTD12 KDM4B KHDRBS2 KIAA0040 KIF20B KLF10 KLHL14 KLK1 KLRG1 KRABD5 LAMP2 LAMTOR4 LAMTOR5 LAT LAT2 LBH LCK LCP1 LCP2 LDHA LEF1 LEPROT LEPROTL1 LGALS2 LGALS3 LGALS8 LILRA1 LILRA2 LILRA4 LILRA5 LILRB2 LILRB3 LIME1 LMBRD1 LMO2 LPCAT2 LRP1 LRRC25 LRRK1 LRWD1 LSM7 LSP1 LST1 LTB LTBP3 LY86 LYAR LYL1 LYST LYZ MACROD2 MACROH2A1 MAF MAF1 MAFB MAL MAP4K1 MAP4K2 MAP9 MAPKAPK3 MARCKS MBD4 MCM5 MCOLN2 MCTP1 MDH1 MDM4 MED24 MEF2A MEF2C METTL21A METTL8 MEX3C MGAT4A MGST1 MGST2 MICAL3 MKNK2 MOB1A MORC3 MPG MPLKIP MPP1 MRPL40 MRTO4 MS4A1 MS4A6A MT-ATP6 MT-ATP8 MT-CO1 MT-CO2 MT-CO3 MT-CYB MT-ND1 MT-ND2 MT-ND3 MT-ND4 MT-ND4L MT1F MT2A MTMR4 MTSS1 MTX2 MX1 MYADM MYBL2 MYCBP2 MYH9 MYL12A MYL6 MYL6B MYO1C MYO1F MYOF MZB1 NAGA NASP NBDY NBPF14 NBPF19 NCBP2 NCF2 NCF4 NCOA3 NCOA4 NCOA7 NCOR2 NCR3 NDFIP1 NDUFAF8 NEMF NFAM1 NFATC1 NFATC2IP NFKBIE NFX1 NHSL2 NIBAN3 NINJ1 NIPA2 NIPAL2 NLRC5 NME4 NOC3L NOP56 NOTCH2 NPL NRGN NSMCE3 NT5C NT5C3B NT5DC1 NUAK2 NUB1 NUCB2 NUMA1 NUP107 NUP42 OAS1 OFD1 OGFRL1 OPN3 ORAI2 OSBPL10 OSCAR OTULINL OXNAD1 P2RX5 P2RY10 P2RY13 PABPC1 PAG1 PAK1 PALM2AKAP2 PAN3 PARP1 PARP15 PAWR PAX5 PCGF5 PCSK7 PDE3B PDE7A PDK4 PDLIM1 PDRG1 PDXDC1 PDXK PEAK1 PEBP1 PECAM1 PFKL PFN1 PHACTR1 PHB2 PHF6 PHKB PIKFYVE PILRA PIM1 PIM2 PIP5K1B PITHD1 PITPNC1 PKIG PLAAT4 PLAC8 PLAUR PLBD1 PLCG2 PLD4 PLEK PLEKHA2 PLEKHF2 PLEKHG1 PLPP5 PLXDC2 PLXNB2 PMEPA1 PMVK PNISR PNN PNOC PNPLA8 POLA1 POLD4 POLR3K POM121C POU2AF1 POU2F2 PPIA PPM1K PPP1CC PPP1R14A PPP1R15A PPP1R16B PPP2R5C PPP3CA PPT1 PRAG1 PRAM1 PRDM1 PRDM2 PRKCB PRKCH PRKD2 PRKD3 PRMT1 PRMT2 PRMT7 PRPF39 PSAP PSMB7 PSMB9 PSTPIP1 PSTPIP2 PTAFR PTGER2 PTGER4 PTGES3 PTPN1 PTPN22 PTPN6 PTPRC PTPRE PTRHD1 PUS10 PXK PXN PYGL QRSL1 QSOX2 RAB27A RAB30 RAB32 RAB3D RAB3GAP2 RABEP1 RABEP2 RAC1 RAC2 RALGPS2 RAP1A RAP2C RAPGEF1 RASGRP2 RASGRP3 RASSF4 RBM26 RBM38 RBM42 RBMS1 RBP7 RCBTB2 RCSD1 RDH14 REL RELT RESF1 RFLNB RFX3 RFX5 RGS18 RGS2 RHBDD1 RHBDF2 RHOBTB3 RHOG RHOH RIC3 RINL RIPOR1 RIPOR2 RNASEH2B RNASET2 RNF125 RNF130 RNF141 RNF149 RNF166 RNF213 RNF24 RNH1 RORA RPL10A RPL11 RPL12 RPL13A RPL15 RPL18A RPL21 RPL22L1 RPL23 RPL23A RPL27A RPL35 RPL36A RPL37 RPL37A RPL4 RPL41 RPL8 RPLP2 RPP25 RPS10 RPS11 RPS16 RPS18 RPS19 RPS2 RPS21 RPS23 RPS27 RPS29 RPS5 RPS6 RPS7 RPS8 RPSA RRAS RRAS2 RTN3 RUBCNL RXRA S100A10 S100A11 S100A12 S100A4 S100A6 SAMD3 SAMD9L SAMHD1 SAP30 SARAF SCIMP SCX SDHA SDHAF3 SDR39U1 SEC61G SECTM1 SEL1L3 SELPLG SEMA4B SEPTIN6 SEPTIN7 SERF2 SERPINA1 SESN3 SET SETBP1 SF1 SGCE SGSM3 SH2B2 SH3BGRL3 SH3BP2 SH3BP5 SHMT2 SHTN1 SIGLEC10 SIGLEC6 SINHCAF SIPA1L3 SIRPB1 SIT1 SKIL SLAMF6 SLC11A1 SLC16A3 SLC24A4 SLC25A38 SLC2A1 SLC31A2 SLC35B2 SLC38A1 SLC50A1 SLC7A7 SLC8A1 SLCO3A1 SLFN5 SMARCB1 SMC6 SMIM14 SNRPB SNRPD3 SNU13 SNX2 SNX22 SNX25 SNX3 SNX8 SOCS1 SORL1 SOWAHD SOX5 SP100 SP110 SP140 SPIB SPINT2 SPN SPPL2B SPTBN1 SRGN SRSF6 SSBP3 SSPN ST3GAL5 ST6GAL1 STAMBPL1 STAP1 STAT5B STIM2 STING1 STRADA STRBP STX11 STX7 STXBP2 SUGP2 SULF2 SULT1A1 SUMF2 SUN1 SURF4 SVIL SWAP70 SYK SYNGR1 SYPL1 SYVN1 TAF12 TAGLN2 TBC1D10C TBC1D22A TBC1D4 TBC1D5 TBC1D9 TBC1D9B TBXAS1 TC2N TCEA1 TCF3 TCF4 TCF7 TCP11L2 TECR TFEB TFEC TGFB1 TGFBI THEMIS2 TIMMDC1 TIMP1 TIMP2 TKT TLE1 TLR10 TLR2 TLR4 TLR8 TMBIM6 TMEM123 TMEM134 TMEM154 TMEM156 TMEM175 TMEM176A TMEM176B TMEM243 TMEM273 TMSB10 TMSB4X TMX4 TNFAIP2 TNFAIP8 TNFRSF13B TNFRSF13C TNFRSF1A TNFRSF25 TNFSF10 TNFSF13 TNFSF13B TOMM7 TOP1MT TOR3A TPD52 TPT1 TRAF4 TRAF5 TRANK1 TRAT1 TRIM38 TRIR TRMT112 TSPAN3 TSPAN33 TSPO TSTD1 TTN TXNIP TXNL4A TYMP TYROBP TYSND1 U2AF1L4 UBB UBC UBE2D3 UBE2I UCP2 UGCG UHRF2 UPF3A UPK3BL1 UPP1 UQCRH USF2 USP24 USP28 USP6NL UVRAG VARS1 VAV2 VCAN VEGFB VIM VMP1 VOPP1 VPREB3 VSIR VSTM1 WAS WDFY4 WDR43 XBP1 YBEY YPEL3 ZBTB20 ZBTB32 ZC3H12D ZCCHC7 ZDHHC21 ZFAND6 ZFP14 ZFP36L2 ZNF107 ZNF273 ZNF296 ZNF385A ZNF397 ZNF430 ZNF706 ZNF714 ZNF860 ZNRF2 ZSCAN18 ZYX
Column: pnas.2221007120.sd06.xlsx-non-switched_memory_B_cells-Unnamed_0
Caption: Dataset S06 (XLSX)  Click here for additional data file

Genes (840): AAK1 ABCE1 ABI1 ABRACL ACADM ACAP1 ACBD3 ACP5 ACSF2 ACTB ACY3 ADAM19 ADAM28 ADAMTS6 ADK AFF3 AGO4 AGTRAP AIF1 AIM2 AK6 AKAP11 ALDH2 AMFR ANKRD13A ANKRD44 ANXA1 ANXA4 ANXA5 AOAH AP1S2 APLP2 APRT AQP3 ARHGAP17 ARHGAP24 ARHGAP26 ARHGAP31 ARHGDIA ARID5B ARPP19 ARRB1 ARRB2 ASAH1 ASGR1 ATAD3B ATG3 ATG4C ATOSA ATP2A3 ATP2B1 ATP5F1E ATP5MF ATP6AP2 ATXN1 BACE2 BANK1 BASP1 BAZ1A BAZ2B BCAS4 BCL11A BCL11B BCL2 BCL2L12 BCL7A BEND5 BHLHE41 BICD1 BID BIN2 BIRC3 BLK BLM BLNK BLOC1S4 BLVRB BPNT1 BRI3 BST1 BST2 BTG2 BTK BTN2A2 BTNL9 C17orf75 C1orf162 C3AR1 C5AR1 C5orf63 CALM1 CAMK1D CAPG CARD16 CARD19 CARF CASP1 CBFA2T3 CBR3 CCDC141 CCDC167 CCDC186 CCDC191 CCDC50 CCDC88A CCL5 CCNY CCR6 CD14 CD180 CD19 CD2 CD22 CD24 CD247 CD27 CD300A CD300E CD300LF CD302 CD33 CD36 CD37 CD3D CD3E CD3G CD4 CD40 CD48 CD52 CD53 CD68 CD7 CD70 CD74 CD79A CD79B CD82 CD86 CD93 CDA CDCA7L CDK13 CDK14 CEBPA CEBPB CEBPD CEMIP2 CENPV CEP126 CEP63 CERS4 CFD CFP CHCHD10 CHD3 CHD7 CHD9 CHMP2A CIAO2A CIITA CITED2 CKLF CLEC12A CLEC2B CLEC7A CLIC1 CMSS1 CMTM3 COBLL1 COCH COL4A3 COL4A4 COL9A3 COX7A2 CPNE5 CPVL CR1 CRACR2B CREG1 CSF1R CSF2RA CSF3R CST3 CST7 CSTA CTDP1 CTDSPL2 CTSD CTSH CTSZ CX3CR1 CXCR3 CXXC5 CYB561A3 CYSLTR1 DAAM1 DAPP1 DCTPP1 DDAH2 DENND10 DENND5B DERL3 DGKD DGKE DIPK1A DNAAF10 DNAJC1 DNAJC10 DOCK5 DOK2 DPF2 DPYD DRAM2 DSTN DTWD1 DUS2 DUSP22 DUSP6 DYNLT1 E2F5 EAF2 EBF1 ECH1 EDEM3 EFCAB13 EFHC1 EFHD2 EIF1 EIF4EBP2 ELK4 ELOA ELOB ELOF1 EMG1 EMILIN2 EML5 EML6 EMP3 ENTPD1 ETS2 EZR FAABTP FADS3 FAM117A FAM221A FAM3C FAM43A FBXO44 FBXO9 FCER1G FCER2 FCGR2A FCGR2B FCGR3A FCGRT FCHSD2 FCMR FCN1 FCRL1 FCRL2 FCRL5 FCRLA FDFT1 FGD2 FGL2 FIS1 FKBP1A FKBP5 FOS FPR1 FRMD4B FTH1 FTL FUT8 FXYD5 FYB1 FYN GABARAP GAPT GAS7 GATM GBP2 GEN1 GGA2 GIMAP1 GIMAP4 GIMAP5 GIMAP6 GIMAP7 GIMAP8 GLIPR1 GLIPR2 GMFG GMPR2 GNAQ GNG7 GNL1 GOLGA8A GPATCH2 GPRIN3 GRAMD1C GSDMB GSTO1 GSTP1 GTF3C6 GZMA GZMM H1-10 H2AC11 H4C16 HAGHL HCST HDAC3 HDAC9 HEBP2 HHEX HIP1R HLA-DMA HLA-DMB HLA-DOA HLA-DOB HLA-DPA1 HLA-DPB1 HLA-DQA1 HLA-DQA2 HLA-DQB1 HLA-DRA HLA-DRB1 HLA-DRB5 HMGN1 HNMT HRH2 HSD17B7 HSH2D HSPB1 ICA1L ID2 ID3 IER3 IFITM3 IFNGR1 IGSF6 IKZF3 IL10RA IL17RA IL32 IL6ST IL7 IL7R IMMP1L INKA1 INPP4B INPP5D IQGAP2 IRAG2 IRAK3 IRF8 ISCU ITGAL ITGB2 ITGB7 ITM2B ITPR1 ITSN2 JAK2 JAML JCHAIN KCTD12 KHDC4 KIF20B KLF13 KLF3 KLF6 KLF8 KPNA5 KYNU L3MBTL1 LAMP1 LAMTOR4 LAT LAT2 LBH LCK LCP1 LCP2 LDHA LEPROTL1 LGALS2 LGALS3 LHPP LILRA1 LILRA2 LILRA5 LILRB2 LILRB3 LIMD2 LIMS1 LMBRD1 LPAR6 LPCAT2 LPIN2 LRBA LRP1 LRRC25 LST1 LTA4H LTB LUC7L LY86 LYAR LYL1 LYPLAL1 LYRM4 LYZ MAF MAFB MAP1LC3A MAP3K7CL MAP4K1 MAP4K2 MAP7D1 MAPK14 MAPKAPK3 MARCKS MARCKSL1 MBD4 MCOLN2 MCTS1 MEF2C METTL21A METTL8 MGST3 MIDEAS MIS18BP1 MKNK2 MLH3 MLLT6 MPEG1 MPP1 MPPE1 MRPL1 MRPL33 MS4A1 MS4A6A MS4A7 MSANTD4 MSH3 MSN MSRB1 MT-ATP6 MT-CO1 MT-CO2 MT-CYB MT-ND3 MT-ND4 MT2A MTHFD1 MTPN MTSS1 MTX3 MYADM MYCBP2 MYL6 MYO1F MZB1 MZF1 NAA40 NABP2 NAGA NAIP NAPSA NBPF19 NCBP2AS2 NCF2 NCOA3 NCOA4 NCOR2 NCR3 NDFIP1 NDUFA3 NDUFB7 NDUFS5 NEK6 NEK8 NFKB2 NIBAN3 NINJ1 NIPA2 NRGN NSUN4 NT5C NUCB2 NUDT16 NUDT4 NUP88 ODC1 OGFRL1 ORAI2 OSBPL10 OSCAR OTULINL OXNAD1 P2RX5 P2RY10 P2RY13 P4HB PABPC1 PAFAH1B3 PALM2AKAP2 PARP1 PARP15 PAX5 PCED1B PDE4B PDE4D PDLIM1 PECAM1 PFDN5 PGD PHACTR1 PHPT1 PHTF2 PIKFYVE PILRA PKIG PLAAT4 PLAG1 PLAUR PLBD1 PLCB2 PLEKHB2 PLEKHG7 PLXDC2 PLXNB2 PMEPA1 PNISR PNOC POLD4 POLH POLR2L POU2AF1 POU2F2 PPIP5K1 PPM1K PPP1CB PPP1R14A PPP1R16B PPP1R2 PPT1 PRAM1 PRELID1 PRKACA PRKAR2A PRKCB PRKD2 PRKD3 PRMT2 PRPSAP1 PRR7 PSAP PSTPIP1 PTGER2 PTGER4 PTPN1 PTPN6 PTPRC PTPRE PTTG1IP PXN PYGL QRSL1 RAB1B RAB30 RAB32 RABEP2 RAC1 RAC2 RAD17 RALGPS2 RAP2B RASGRP2 RASSF4 RBL2 RBM26 RBM6 RBMS1 RECQL REL RFLNB RGS18 RGS2 RHBDD1 RHBDF2 RHOG RIC3 RIN3 RINL RNF130 RNF149 RNF44 RNPEP RPL10A RPL18 RPL18A RPL21 RPL23A RPL27 RPL27A RPL37 RPL37A RPL41 RPL8 RPLP1 RPLP2 RPN1 RPS15 RPS18 RPS23 RPS24 RPS29 RPS5 RPS6KA3 RPS7 RPS8 RPSA RRAS2 RUBCNL RXRA S100A10 S100A11 S100A12 S100A4 S100A6 S100A9 S100PBP SAMD3 SAMHD1 SARAF SAXO6 SCIMP SCOC SCRN1 SDCBP SEC61A1 SEL1L3 SELPLG SEMA4B SEPHS2 SEPTIN6 SERF2 SERP1 SERPINA1 SETBP1 SH2B1 SH3BGRL3 SH3BP2 SHPRH SHTN1 SIGLEC10 SIGLEC6 SIRPB1 SKAP1 SLA SLBP SLC11A1 SLC25A26 SLC25A38 SLC2A1 SLC7A6 SLC7A7 SLC8A1 SLC9A7 SLC9B2 SLCO3A1 SLFN5 SMAGP SMARCB1 SMC6 SMPD2 SNX2 SNX22 SNX25 SNX8 SOD2 SORL1 SOWAHD SOX5 SP110 SP140 SPAG1 SPIB SPN SPOCK2 SPPL2B SPRING1 SREBF2 SRGN SSPN ST3GAL5 STAMBPL1 STAP1 STING1 STK17A STK25 STRBP STX7 STXBP3 SUB1 SWAP70 SYNE2 SYNGR1 SYPL1 SYT1 TAF10 TAF1D TAGAP TALDO1 TAS1R3 TBC1D1 TBC1D9 TC2N TCEA1 TCF3 TCF4 TCOF1 TENT4A TENT5C TEX9 TFEB TFRC TGFBI THAP7 TIFA TIMP1 TIMP2 TLE1 TLE3 TLK1 TLN1 TLR10 TLR2 TLR4 TLR8 TMA7 TMBIM6 TMED10 TMED8 TMEM123 TMEM134 TMEM154 TMEM156 TMEM176B TMEM258 TMEM273 TMEM38B TMSB10 TNFAIP2 TNFRSF13B TNFRSF13C TNFRSF17 TNFRSF1A TNFRSF1B TNFRSF25 TNFSF10 TNFSF13 TNFSF13B TP53I13 TP53INP1 TPD52 TPT1 TRAF4 TRAF5 TRAK1 TRAP1 TRAPPC2 TRAT1 TRIM38 TRPM7 TSPAN14 TSPAN3 TSPAN33 TSPO TTN TUT4 TXNIP TYMP TYROBP UBE2I UBE2J1 UBE2N UBL5 UGT8 UIMC1 UPF3A UPP1 UQCR11 UQCRH UQCRQ USP28 USP45 USP6NL UVRAG VAMP8 VAV2 VCAN VCPKMT VEGFB VIM VMP1 VOPP1 VPREB3 VPS28 VSIR WDFY4 WDR13 WEE1 XBP1 XKR6 XRCC5 XTBD1 YBX3 ZBTB32 ZCWPW1 ZDHHC21 ZDHHC7 ZEB2 ZFP36L2 ZHX2 ZMAT1 ZNF107 ZNF253 ZNF296 ZNF385A ZNF439 ZNF544 ZNF675 ZNF678 ZNF860 ZYX
Column: pnas.2221007120.sd06.xlsx-switched_memory_B_cells-Unnamed_0
Caption: Dataset S06 (XLSX)  Click here for additional data file

Paper: PMC10293805 (part 22 of 24)
